Paper: PMC11988724
Source: Rummagene, which extracts columns of genes from supplementary tables. Genes are given as human symbols even where the study used another organism, and not in the table's order.

Column: ijms-26-02849.nxml-Table_2-Unnamed_0
Genes (22): ADGRD1, ADGRE1, ADGRF3, ADGRF5, ADGRG1, ADGRL2, GPR135, GPR142, GPR150, GPR153, GPR158, GPR171, GPR179, GPR183, GPR22, GPR25, GPR39, GPR50, GPR83, GPR84, GPRC5A, MAS1L

Column: ijms-26-02849.nxml-Table_2-Distal_Region_750_to_1000_Upstream_of_the_Gene_PromotersClass_A
Genes (15): ACKR5, ADGRA1, ADGRG3, ADGRG6, ADGRL1, CELSR3, GPR132, GPR139, GPR19, GPR21, GPR55, GPR68, MAS1, P2RY8, TAAR8

Column: ijms-26-02849.nxml-Table_2-Unnamed_2
Genes (10): ADGRB1, ADGRB3, ADGRG5, CELSR2, GPR4, GPR78, LGR4, MRGPRD, MRGPRE, MRGPRG

Column: ijms-26-02849.nxml-Table_2-Unnamed_3
Genes (8): ADGRB2, ADGRD2, ADGRG1, GPR17, GPR176, GPR26, GPR45, P2RY10

Column: ijms-26-02849.nxml-Table_3-GPCR
Genes (7): ADIPOR1, ADIPOR2, AGTR1, CNR1, GHSR, LEPR, S1PR1
